Source: Rummagene, which extracts columns of genes from supplementary tables. Genes are given as human symbols even where the study used another organism, and not in the table's order.

Genes (10): ATP5PF, F10, F11, F12, F2, F3, F5, F7, F8, F9
Column: 41598_2025_Article_33710.nxml-Table_5-Functions; 41598_2025_Article_33710.nxml-Table_7-Fun

Paper: PMC12852898
